Gene lists read by software from the paper's tables and supplementary files (Rummagene). Names were converted to human gene symbols, whatever the organism studied; row order is not kept.

Genes (1400): AAGAB, AARS1, ABCB10, ABCC10, ABHD15, ABHD18, ABL1, ABR, ACAA1, ACACA, ACAP1, ACAP2, ACBD3, ACBD4, ACIN1, ACLY, ACO2, ACTB, ACTN1, ACTN4, ACTR1A, ACTR2, ACVR1B, ADAR, ADD1, ADGRF5, ADGRG1, ADIPOR2, ADO, AGFG1, AGFG2, AGGF1, AHCYL2, AHDC1, AHNAK, AKAP8, AKT1, AKT1S1, ALKBH1, ALKBH5, ALMS1, AMD1, AMPD2, ANGEL2, ANGPTL6, ANK2, ANK3, ANKFY1, ANKRD13A, ANKRD23, ANKRD28, ANKRD52, ANKZF1, ANO10, ANTXR2, AP1B1, AP2B1, AP2M1, AP2S1, AP3D1, APEH, APEX1, APLP2, APMAP, APOLD1, APPBP2, ARB2A, ARCN1, AREL1, ARF6, ARFGAP1, ARFGAP2, ARFRP1, ARGLU1, ARHGAP19, ARHGAP23, ARHGAP26, ARHGDIB, ARHGEF10L, ARHGEF2, ARID1A, ARID1B, ARL2, ARL5A, ARL5B, ARL6IP1, ARMH3, ARPC5L, ARPP19, ARRDC1, ARRDC3, ASCC2, ASNSD1, ASPH, ATG101, ATG4D, ATG9A, ATN1, ATOH1, ATP13A1, ATP13A2, ATP1A1, ATP2A2, ATP2B4, ATP2C1, ATP5F1C, ATP5PO, ATP6V0A1, ATP6V1B2, ATP6V1E1, ATP8B1, ATP8B2, ATP9A, ATP9B, ATXN7L3, AUP1, AURKAIP1, AVPI1, B2M, B4GALT3, B4GALT5, BAD, BANP, BAZ1A, BBS1, BCAR1, BCL10, BCL2L13, BCL9L, BEST4, BICD2, BLTP2, BNIP3L, BOD1, BRPF3, BTBD1, BTF3, BTN2A1, BUB3, C11orf68, C14orf119, C1R, C1S, C2CD5, CAB39, CACFD1, CACUL1, CADM4, CAMKK2, CAMLG, CAMSAP3, CAMTA2, CAP1, CAP2, CAPN2, CAV1, CAVIN1, CBX1, CBX5, CBX6, CBX7, CCAR1, CCAR2, CCDC136, CCDC28A, CCDC93, CCL28, CCN1, CCNG1, CCNH, CCNI, CCNY, CCS, CCT4, CCT5, CCT7, CD163, CD164, CD300A, CD53, CD74, CD93, CDC123, CDC50A, CDCP1, CDH1, CDK13, CDK17, CDK2, CDK9, CDKN1B, CDKN2AIP, CDS1, CDV3, CEACAM5, CEBPB, CEBPG, CELF1, CENPF, CENPM, CEP112, CEP295, CFDP1, CGN, CHD2, CHD4, CHKA, CHP1, CHRD, CHTOP, CIC, CIRBP, CIRSR, CITED2, CIZ1, CLASRP, CLIC4, CLIP3, CLK1, CLNS1A, CLSTN1, CLTA, CLTB, CLUH, CNN1, CNOT12, CNRIP1, COASY, COBL, COG2, COL1A2, COL3A1, COLGALT1, COMMD1, COPA, COPE, COPS7B, COPZ1, COQ2, COQ4, CORO1A, CORO1C, COX6B1, COX6C, CPD, CPSF6, CPSF7, CPT2, CRB3, CREB3L1, CREB3L2, CREBZF, CRKL, CRTC2, CRTC3, CRY1, CSDE1, CSF1, CSK, CSNK1A1, CSNK1D, CSNK1E, CSNK1G2, CSNK2A2, CSPG4, CSTF2T, CTCF, CTDP1, CTDSP1, CTF1, CTNNA1, CTNND1, CTPS1, CTR9, CTSD, CTTN, CWF19L1, CYC1, CYP2J2, DAZAP1, DAZAP2, DCAF10, DCAF15, DCAF8, DDAH1, DDIT4, DDOST, DDX17, DDX23, DDX39A, DDX42, DDX5, DDX54, DEAF1, DEF6, DEK, DESI2, DGKD, DHRS3, DHX29, DHX32, DHX37, DIABLO, DIAPH1, DIP2C, DIPK1A, DIS3L2, DIXDC1, DLG4, DNAH1, DNAJB6, DNAJC11, DNAJC5, DNM2, DOK4, DPH7, DSC2, DSP, DSTN, DTX3, DTX3L, DTYMK, DUS1L, DUSP1, DUSP16, DUSP3, DVL1, DYNC1H1, DYNC1I1, DYNC1LI2, DYNLT1, E2F4, EAF1, EAPP, EBF4, ECD, ECHS1, ECT2, EDN1, EEA1, EED, EEF1D, EEF2K, EEIG1, EFEMP2, EFHD2, EGR1, EHBP1, EHD2, EHF, EI24, EID2, EIF2B2, EIF2B4, EIF3G, EIF4A2, EIF4E3, EIF4G1, EIF4G2, EIF5, EIF5A, EIF5B, ELF1, ELF3, ELMO3, ELOVL5, EMC3, EML1, ENG, ENOPH1, ENSA, EP400, EPAS1, EPC1, EPS8, ERAL1, ERBB3, ERBIN, ERGIC1, ERLIN1, ERRFI1, ESYT1, ETF1, EXOSC10, EXTL2, F2RL1, FAF2, FAM110C, FAM120A, FAM120AOS, FAM174A, FAM177A1, FAM193A, FAM219A, FAM222B, FAM234A, FAM53B, FAM8A1, FAM91A1, FARS2, FARSB, FASN, FBN1, FBRSL1, FBXO31, FDPS, FDX2, FEM1B, FEM1C, FERMT2, FGFR1, FHL5, FIG4, FILIP1, FKBP15, FKBP1A, FLII, FLT1, FLT4, FNBP4, FNDC3A, FNIP1, FOS, FOSB, FOSL2, FOXA1, FOXP2, FSCN1, FSTL1, FSTL3, FUBP1, FUS, FUZ, FYRD1, G6PC3, GABPB1, GADD45B, GALK2, GALNT7, GALT, GAPDH, GARS1, GAS6, GATD1, GBF1, GDI2, GET4, GFM2, GFOD2, GGCT, GGT7, GHDC, GHITM, GIGYF2, GINS2, GLIS2, GLOD4, GLRX3, GLT8D2, GNG11, GNPTG, GOLGA2, GOLGA5, GOLGB1, GOLPH3, GORASP2, GOT1, GPAT4, GPATCH8, GPI, GPN1, GPR183, GPRC5B, GPS1, GPS2, GPSM1, GRINA, GRN, GRPEL1, GRWD1, GSTO1, GTF3C5, GTPBP1, H2AC6, H2AZ2, H3-3B, HADHA, HAND2, HARS1, HAUS8, HBEGF, HBP1, HDAC10, HDAC11, HDGFL2, HDLBP, HEATR5B, HECTD3, HEXB, HEXIM1, HGS, HILPDA, HINT1, HIP1R, HIPK1, HIVEP2, HLX, HMGCL, HMGCS1, HNRNPA1, HNRNPA2B1, HNRNPA3, HNRNPC, HNRNPF, HNRNPH3, HNRNPK, HNRNPL, HNRNPM, HNRNPUL1, HOOK1, HSBP1, HSD11B2, HSP90AA1, HSP90AB1, HSPA8, HSPA9, HYAL2, HYOU1, HYPK, ID2, ID3, IDH3B, IFI35, IFIH1, IFRD2, IFT80, IGFBP7, ILF3, ILKAP, ILRUN, IMPDH1, INAVA, ING4, INPP5A, INPP5J, INPPL1, INTS14, IPO4, IPO5, IRAG2, IRF2BP2, ISG20, ISG20L2, IST1, ITGB1, IYD, JADE2, JAGN1, JAK1, JKAMP, JMJD1C, JOSD1, JOSD2, JUN, KANK3, KARS1, KAT2A, KATNAL1, KATNB1, KBTBD11, KBTBD2, KCNK5, KCTD3, KDELR1, KDM2A, KDM5B, KHSRP, KIAA1217, KIDINS220, KIF13B, KIFBP, KLC4, KLF13, KLF16, KLF4, KLF9, KLHDC10, KMT2A, KMT2E, KMT5A, LAMB2, LAMTOR2, LAMTOR4, LAMTOR5, LAPTM4A, LARP7, LASP1, LATS2, LCAT, LEMD2, LETM1, LGALS3BP, LGR4, LIMA1, LMAN2, LMBRD1, LMNB1, LNPEP, LPP, LRATD2, LRFN4, LRIG3, LRRC31, LRRC41, LRRC47, LRRC59, LRRC8A, LSM4, LSM5, LTV1, LUC7L2, LZIC, LZTS2, MAF1, MAML1, MAN2A2, MAP1A, MAP1S, MAP2K1, MAP3K4, MAP4K4, MAP7D1, MAPK3, MAPKAPK2, MAPRE1, MAPRE3, MARF1, MASP2, MAST3, MAX, MBD1, MBD2, MBD3, MCAT, MCL1, MCM3, MCM5, MCM7, MCRIP2, MCRS1, MCTP2, MDFIC, MDH2, MDK, MED22, MEN1, MESD, METAP1, METTL17, MFAP4, MFN2, MGAT2, MIB1, MICALL1, MIIP, MISP, MKNK2, MKRN1, MLF2, MLX, MMP14, MNT, MOB1A, MOCS1, MORC3, MORN2, MOV10, MPDU1, MPND, MRC2, MRPL10, MRPL22, MRPL4, MRPL40, MRPL44, MRPL52, MRPL58, MRPS15, MRPS2, MRPS24, MRPS26, MRPS31, MRPS34, MRPS35, MRPS5, MRTFB, MSMO1, MTA1, MTCL2, MTF1, MTMR10, MTMR11, MTPN, MXD1, MYADM, MYC, MYCBP2, MYH11, MYH14, MYH9, MYL12A, MYL12B, MYLK, MYO10, MYO1C, MYO1D, MYO1E, MYO9B, NAA20, NACA, NACC1, NACC2, NARS1, NAT9, NBR1, NCBP2AS2, NCK2, NCKAP1, NCKAP5L, NCOA1, NCOA4, NCOA6, NDUFAB1, NDUFAF1, NDUFB10, NDUFB7, NDUFB8, NDUFC2, NDUFS2, NDUFS7, NDUFV2, NECAP2, NEK9, NELFA, NENF, NEURL4, NFE2L1, NFKB1, NFKBIA, NFS1, NGDN, NHERF1, NHERF4, NHSL3, NIBAN2, NIF3L1, NLGN2, NOAZFP, NOL11, NOL3, NOL4L, NOL9, NOP16, NOP9, NOTCH3, NPTN, NR1D1, NR1D2, NR3C1, NR4A1, NRDE2, NRSN2, NT5C2, NUAK2, NUBP2, NUDC, NUDT16, NUDT22, NUMA1, NUP153, NXF1, OAZ1, OGDH, OPLAH, OPTN, ORMDL3, OSBP, OSBPL1A, OTUB1, OXSR1, P3H1, P4HB, PABPN1, PACS2, PAK2, PARD3, PARP1, PARP12, PATL1, PBRM1, PBXIP1, PCBD1, PCCA, PCED1A, PCF11, PCMT1, PCNP, PCNT, PCNX4, PDCD11, PDGFRB, PDIA3, PDIA6, PDK1, PDLIM4, PDLIM7, PDPK1, PDS5A, PEBP1, PELP1, PER1, PER2, PER3, PFKM, PGAP2, PGLS, PGM5, PHB1, PHC2, PHC3, PI4K2A, PI4KB, PIAS4, PIGF, PIK3CB, PIK3R2, PINK1, PINX1, PIP4P1, PIP5K1C, PITPNB, PITPNM2, PKD1, PKM, PKN1, PLBD2, PLCB3, PLCL2, PLEKHA1, PLEKHG5, PLEKHG6, PLIN1, PLK3, PLN, PLPP1, PLPP5, PLS1, PLSCR3, PMP22, PMPCA, PMPCB, PNKP, PNN, PNRC1, PODXL2, POFUT1, POLD1, POLDIP2, POLG, POLK, POLR1E, POLR1G, POLR2C, POP4, POU2AF1, POU6F1, PPCS, PPM1F, PPM1G, PPP1R12A, PPP1R12B, PPP1R1B, PPP1R9B, PPP2CA, PPP2R1A, PPP2R5B, PPP2R5C, PPP4R1, PPP4R3A, PRCC, PRCP, PRDM4, PRDX3, PREP, PRIMA1, PRKAB2, PRKCD, PRKCSH, PRKCZ, PROM2, PRPF8, PRPH, PRR4, PRRC1, PRSS8, PSEN1, PSMA4, PSMA6, PSMA7, PSMB1, PSMB10, PSMB4, PSMB6, PSMC4, PSMD12, PSMD14, PSMD2, PSMD3, PSMD4, PSMD8, PSMD9, PSME2, PSME3IP1, PSMG2, PTBP1, PTDSS2, PTGES3, PTP4A1, PTPN21, PTPRF, PTPRN2, PUM1, PWP1, PXN, PYGO2, QARS1, QSOX2, RAB11B, RAB11FIP3, RAB1B, RAB21, RAB34, RAB40B, RAB4A, RAB5B, RAB5C, RAB7A, RABAC1, RABGGTA, RAC2, RAD17, RAD21, RAF1, RALGAPB, RALGPS1, RAMP2, RANBP10, RANBP2, RANBP6, RANGAP1, RAP1A, RAPGEF1, RAPGEF2, RAPGEFL1, RASA2, RASGRP2, RASSF7, RBFOX2, RBM25, RBM26, RBM28, RBM34, RBM47, RBM5, RBPJ, RC3H1, RC3H2, RCOR1, RCOR3, RELL2, REPS1, RFC1, RFX1, RFXANK, RGS10, RHBDF1, RHOA, RHOT2, RIC8A, RIMKLB, RIOK3, RIPOR1, RNF103, RNF123, RNF181, RNF220, RNF40, RNF7, RNPEPL1, ROBO1, RPL13A, RPL15, RPL27A, RPL30, RPL32, RPL7A, RPL8, RPN2, RPP38, RPS12, RPS17, RPS21, RPS5, RPS6KA1, RRAGC, RRAS, RRP1, RRP8, RSRC2, RSRP1, RTCA, RTF1, RUVBL1, SAP30L, SAR1B, SARNP, SART3, SCAF1, SCAMP2, SCAMP3, SCARF1, SCFD2, SCGN, SCN4B, SCRIB, SCYL1, SDAD1, SDF4, SDHAF2, SDHAF4, SEC13, SEC22A, SEC23A, SEC23B, SEC24C, SEC61A1, SEC63, SECISBP2, SECISBP2L, SELENOF, SEMA3B, SEPTIN11, SERPINB8, SERPING1, SERPINH1, SESN2, SESN3, SETD5, SF3B1, SF3B2, SF3B6, SFSWAP, SFT2D1, SGK1, SH3BP1, SH3BP5, SH3D19, SH3GL1, SHARPIN, SHC1, SHMT2, SHTN1, SIAH1, SIGMAR1, SIN3B, SIPA1L3, SKI, SKP1, SLBP, SLC12A2, SLC22A23, SLC25A11, SLC25A22, SLC25A25, SLC25A35, SLC25A42, SLC25A46, SLC26A6, SLC27A4, SLC35B1, SLC35B2, SLC35F6, SLC38A1, SLC39A1, SLC39A6, SLC3A2, SLC40A1, SLC44A1, SLC4A2, SLC4A4, SLC8B1, SLTM, SMCHD1, SMPDL3B, SMTN, SMYD2, SND1, SNRNP200, SNRNP40, SNRPA1, SNRPB2, SNRPD3, SNX15, SNX30, SNX33, SNX9, SOCS3, SOCS5, SORBS3, SOX13, SP3, SPACA6, SPAG9, SPART, SPATS2L, SPEG, SPEN, SPG11, SPIN1, SPINT1, SPIRE1, SPSB3, SPTAN1, SRC, SREBF1, SRF, SRP14, SRP68, SRP9, SRPRA, SRRD, SRRM2, SRSF2, SRSF3, SRSF5, SRSF6, SRSF9, SS18, SSB, SSH1, SSH2, SSNA1, SSRP1, SSU72, ST13, STAT1, STAT3, STAT5B, STAU1, STK11IP, STK36, STK38L, STK40, STOML1, STRADA, STT3A, STT3B, SUDS3, SUFU, SUGP1, SUN2, SUPT16H, SUPT6H, SURF4, SYNGR2, SYTL1, SZRD1, SZT2, TACC1, TADA2B, TADA3, TAF10, TAF11, TAF4, TAGLN, TAGLN2, TAOK1, TASOR2, TAX1BP1, TBC1D10B, TBC1D13, TBCK, TBL2, TCEA2, TCERG1, TCF7L2, TCHP, TCTA, TDG, TEAD3, TECPR2, TENT5B, TEPSIN, TET3, TFCP2L1, TGFB1I1, TGFBR2, TGIF1, THAP8, THBD, THRA, TIMP2, TLN1, TLNRD1, TM7SF2, TM9SF4, TMBIM6, TMCO4, TMEM109, TMEM120A, TMEM161A, TMEM168, TMEM184C, TMEM259, TMEM59L, TMEM63B, TMEM87A, TMEM94, TMEM9B, TMOD1, TMUB2, TMX3, TNFAIP1, TNFRSF10B, TNFRSF1A, TNIP1, TNIP2, TNK1, TNKS, TNS1, TNS3, TOB1, TOB2, TOMM20, TOMM22, TOMM40, TOMM5, TOR1A, TOX3, TPCN1, TPD52L2, TPM3, TPR, TPRG1L, TPT1, TRA2A, TRAF2, TRAF4, TRAF5, TRAF7, TRIB1, TRIM14, TRIM21, TRIM28, TRIM3, TRMU, TRUB2, TSC2, TSC22D1, TSEN34, TSLIG3A, TSLIG3C, TSPAN17, TSSC4, TST, TTC17, TTC31, TTF1, TTI1, TUBA1B, TUBB3, TUT1, TUT7, TWF2, TXLNA, TXN2, TXNIP, TYROBP, TYSND1, U2AF2, U2SURP, UBA2, UBE2D3, UBE2D4, UBE2K, UBE2Q2, UBE2Z, UBE4A, UBR2, UBR5, UBTF, UBXN2A, UBXN4, UEVLD, UFD1, UGP2, UNC45A, UQCR11, UQCRC2, URM1, UROD, USB1, USF1, USP12, USP28, USP5, VAMP4, VAMP8, VASP, VAT1, VDAC3, VDR, VGLL4, VIL1, VIM, VIP, VKORC1, VMP1, VPS13D, VPS16, VPS26B, VPS35L, VPS37C, VPS4A, WASL, WDR26, WDR45B, WDR48, WDR59, WDR82, WDR83OS, WIPF1, WIZ, WWP2, WWTR1, XRN1, XXYLT1, YAP1, YIPF3, YLPM1, YWHAB, YWHAE, YWHAG, YWHAH, YWHAZ, YY1, ZBTB17, ZBTB4, ZBTB44, ZBTB7C, ZC3H11A, ZC3H12A, ZC3H4, ZC3H7A, ZC3H7B, ZCCHC9, ZDHHC23, ZDHHC5, ZEB1, ZER1, ZFAND1, ZFAND3, ZFP62, ZFYVE16, ZMYM5, ZNF106, ZNF133, ZNF146, ZNF282, ZNF335, ZNF346, ZNF354C, ZNF358, ZNF362, ZNF385A, ZNF444, ZNF512, ZNF581, ZNF609, ZNF621, ZNF664, ZNF672, ZNF692, ZNF700, ZNF703, ZNF766, ZNF768, ZNF830, ZNFX1, ZNHIT1
Column: 41467_2020_20087_MOESM11_ESM.xlsx-Supplementary_Data_8B-MohammadiVg_CLNTRN
Caption: S-LDSC. We determined that the non-coding annotations retained the bulk of the overall signals (**8**)  Supplementary Dataset 8

Genes (1401): AARS1, ABCA3, ABL1, ABLIM1, ACAA1, ACACA, ACAD11, ACAD8, ACKR1, ACO2, ACOX2, ACTB, ACTL6A, ACTN1, ACTN4, ACTR10, ACTR1A, ACTR2, ACTR3, ADAMTS1, ADAMTS4, ADAR, ADCY9, ADD1, ADRM1, AFAP1L2, AFMID, AGFG1, AHNAK, AKIP1, AKIRIN1, AKT1, AKT1S1, AKT2, ALAS1, ALDOA, ALKBH1, AMD1, AMMECR1L, AMOTL1, AMY2B, ANAPC15, ANG, ANGPTL2, ANGPTL6, ANKFY1, ANKH, ANKRD12, ANKRD17, ANKRD35, ANKRD37, ANKRD49, ANKRD52, AP2B1, AP2M1, AP3M1, AP5Z1, APBA3, APEX1, APH1A, APLP2, APMAP, ARCN1, AREL1, ARF3, ARF6, ARFGAP1, ARFGAP2, ARFIP2, ARFRP1, ARHGAP10, ARHGAP23, ARHGAP31, ARHGAP35, ARHGEF17, ARHGEF25, ARIH1, ARL2, ARL6IP5, ARMH3, ARPC1B, ASAP1, ASCC2, ASNSD1, ASXL2, ATF3, ATF7IP, ATG2A, ATG9A, ATL1, ATMIN, ATP2A2, ATP2B4, ATP6V0A1, ATP6V1B2, ATP6V1E1, ATP8B2, ATRN, ATXN7, ATXN7L3, AXIN2, B2M, B4GALT2, BABAM1, BAD, BANP, BAZ2A, BBX, BCAM, BCAT2, BCKDK, BCL2L2, BECN1, BET1, BICRA, BLMH, BLOC1S6, BLZF1, BNIP3L, BRD3, BRD7, BRICD5, BRMS1, BSDC1, BSG, BTBD10, BTBD6, BTF3, BTG2, BTN2A1, BUD13, C1QTNF5, C1R, C1S, C1orf216, C22orf39, CAB39, CACHD1, CACNA1H, CALCOCO1, CALCRL, CALM1, CALM3, CAMK1, CAMK2G, CAMLG, CAMTA2, CANT1, CANX, CAP1, CAPN7, CAPNS1, CAPRIN2, CASKIN2, CAV1, CAVIN1, CBX6, CBX7, CBY1, CCAR2, CCDC106, CCDC107, CCDC12, CCDC152, CCDC167, CCDC186, CCDC97, CCNB1IP1, CCNC, CCNG2, CCNH, CCNI, CCNT1, CCNY, CCS, CCT4, CCT6A, CCT7, CD248, CD34, CD53, CD74, CD82, CDC42BPB, CDC42SE1, CDK17, CDK9, CDKN1B, CDKN2C, CDV3, CEBPB, CELF1, CEP131, CEPT1, CERS5, CES2, CFAP36, CHD2, CHFR, CHP1, CHRD, CIART, CIC, CIPC, CIRBP, CITED2, CITED4, CKB, CLASP1, CLASRP, CLIC4, CLIP1, CLIP3, CLK1, CLPTM1L, CLSTN1, CLTA, CLTB, CLUH, CMC2, CMSS1, CMTM6, CMTR1, CNN1, CNN3, CNNM3, CNOT1, CNOT12, CNP, CNPPD1, CNPY3, CNRIP1, CNTROB, COG3, COG7, COL1A2, COL8A2, COLGALT1, COPE, COPG1, COPS3, COPS7A, COPS8, COPZ1, COQ10B, COQ4, COQ8B, CORO1C, COX6B1, COX6C, COX7A2L, CPSF7, CREB1, CREB3L2, CREBBP, CREBZF, CRIP1, CRLS1, CRY1, CRYAB, CSDE1, CSNK1D, CSNK1E, CSNK1G2, CSPG4, CSRP1, CTDSP1, CTNNA1, CTNND1, CTSD, CUEDC1, CUEDC2, CUL2, CUL3, CUX1, CWF19L1, CYB5B, CYB5R3, CYC1, CYS1, CYTH2, DAB2IP, DAD1, DAG1, DAZAP2, DBN1, DBR1, DCAF10, DCAF15, DCAF5, DCAF6, DCTN4, DCUN1D3, DDB1, DDHD1, DDIT4, DDOST, DDRGK1, DDX1, DDX17, DDX18, DDX19A, DDX23, DDX24, DDX41, DDX5, DDX56, DDX6, DEDD, DEGS1, DENND2B, DENND4C, DENND5A, DENR, DERL1, DGAT1, DGCR8, DGKD, DGKH, DHRS3, DHX8, DIABLO, DIAPH1, DICER1, DIP2C, DIPK1A, DIS3L2, DLAT, DLC1, DLG4, DLGAP4, DMPK, DNAJA1, DNAJA3, DNAJB12, DNAJB6, DNAJC19, DNAJC21, DNAJC5, DNM2, DPAGT1, DPH2, DPP8, DPYSL3, DST, DSTN, DTNBP1, DTWD1, DTX3, DTX3L, DUS1L, DUSP16, DUSP3, DUSP6, DUSP8, DVL1, DVL3, DYNC1H1, DYNLL1, E2F4, E4F1, EAPP, ECD, ECE1, ECH1, EDC4, EEF1D, EEF2, EEF2K, EEIG1, EFHD2, EFNA1, EGFL7, EHBP1, EHD2, EID2, EIF2B4, EIF3D, EIF3G, EIF4E2, EIF4G1, EIF5A, EIF5B, ELAVL1, ELMO1, ELMOD3, ELN, ELOA, ELOF1, ELOVL5, ELP2, EMP1, ENO2, EPAS1, EPG5, ERBB2, ERBIN, ERF, ERGIC1, ERP29, ERRFI1, ESAM, ESYT1, ETF1, ETNK1, EVA1B, EZH1, F13A1, FAF1, FAF2, FAM120AOS, FAM131A, FAM13B, FAM168A, FAM222B, FARSB, FAT4, FAXC, FBH1, FBN1, FBXO21, FBXO30, FBXO44, FBXW2, FCHSD2, FERMT2, FHL2, FHOD1, FKBP10, FKBP5, FKBP8, FLII, FLOT2, FN1, FNBP1, FNBP4, FNIP1, FOS, FOSB, FOSL2, FOXF2, FOXJ3, FOXK2, FOXO1, FOXP4, FRS2, FSTL1, FUBP1, FUBP3, FUS, FYTTD1, GABARAPL1, GALT, GAMT, GAPDH, GARS1, GAS2L1, GAS6, GATAD2A, GBA2, GBF1, GCN1, GGA1, GHITM, GIMAP4, GIT1, GJA1, GLO1, GLOD4, GLT8D1, GLYR1, GNPTG, GOLGA2, GOLGB1, GOLIM4, GOLPH3, GORASP1, GORASP2, GOT1, GPBP1, GPI, GPN2, GPR183, GPS1, GPS2, GRINA, GRK2, GRN, GRWD1, GSK3B, GSTA4, GTF2A1, GTF3C5, GTPBP2, GTPBP3, GUCY1B1, GYPC, H1-0, H2AJ, HACD3, HACL2, HADH, HADHA, HAX1, HBP1, HCFC1R1, HDAC11, HDGFL2, HDLBP, HEATR5B, HEBP1, HECTD1, HERC1, HERC4, HERPUD2, HEXB, HGS, HIKESHI, HINT1, HIP1R, HK1, HLF, HMGB1, HMGN3, HMGN4, HNRNPA1, HNRNPA2B1, HNRNPA3, HNRNPAB, HNRNPC, HNRNPDL, HNRNPF, HNRNPH3, HNRNPK, HNRNPL, HNRNPUL1, HPF1, HPS3, HSP90AA1, HSP90AB1, HSP90B1, HSPA5, HSPA8, HSPA9, IARS1, IARS2, ICAM1, ID1, ID3, IDH3A, IER2, IFNGR2, IFT172, IFT22, IFT74, IKBKB, IKZF5, IL11RA, ILF3, IMP4, INAFM2, ING4, INPP5A, INPPL1, INTS10, IPO13, IPO5, IPO7, IQGAP2, IQSEC1, IRF2, IRF2BP1, IRF2BP2, IST1, ISYNA1, ITGA3, ITGB1, ITPRID2, ITSN1, JADE2, JAGN1, JAK1, JDP2, JKAMP, JMJD1C, JMJD8, JUN, KARS1, KATNAL1, KCTD2, KCTD3, KCTD7, KDELR1, KDM2A, KHSRP, KIAA0319L, KIF1C, KIF3C, KIFBP, KITLG, KLC1, KLF15, KLF3, KLF4, KLHL21, KMT2B, KMT2D, KMT2E, KMT5A, KPNA2, KPNA6, KXD1, LAMB2, LAMTOR2, LAMTOR4, LAPTM4A, LATS2, LCP1, LENG8, LGALS1, LGR4, LIPA, LMBRD1, LMNA, LMNB2, LMTK2, LPCAT4, LRIG3, LRP10, LRP5, LRRC41, LRRC47, LRRC8A, LRRFIP1, LRSAM1, LSM14A, LTBP4, LY6E, LZTS2, MACROH2A1, MAD2L1BP, MAF1, MAFK, MAGEF1, MAML1, MAP1A, MAP1LC3B, MAP1S, MAP2K2, MAP2K7, MAP3K14, MAP3K4, MAP4, MAP4K4, MAP7D1, MAPKAPK2, MAPKAPK3, MAPRE1, MARCHF6, MARK2, MARK4, MASP2, MAT2A, MAT2B, MAX, MBD3, MCEE, MCL1, MCM5, MCM7, MCMBP, MDH2, MDM4, MEAF6, MED13L, MED22, MEF2D, MEIS1, MEPCE, METAP1, METAP2, METTL16, MFAP5, MFF, MFN2, MGAT1, MIB1, MIDN, MIIP, MIOS, MKLN1, MKNK2, MKRN1, MLEC, MLH1, MLLT6, MLXIP, MMP2, MNT, MOB1A, MOB4, MPC1, MPC2, MPI, MRAS, MRPL10, MRPL12, MRPL28, MRPL4, MRPL40, MRPL58, MRPS14, MRPS16, MRPS24, MRPS34, MRPS5, MRTFB, MSANTD4, MSL1, MSRB2, MSRB3, MTA1, MTCH1, MTCL2, MTDH, MXI1, MYCBP2, MYCT1, MYDGF, MYH11, MYH9, MYL12B, MYL6, MYLK, N4BP1, NAA50, NACA, NACC2, NANS, NAP1L4, NAPA, NARS1, NASP, NAT10, NCBP3, NCKAP1, NCOA1, NCOA3, NCOA4, NDEL1, NDFIP1, NDRG2, NDRG4, NDST2, NDUFA8, NDUFB1, NDUFB10, NDUFB7, NDUFC2, NDUFS1, NDUFS2, NDUFS7, NDUFV2, NEU3, NFE2L1, NFIA, NFIX, NFKBIA, NGRN, NIN, NIPA1, NISCH, NKIRAS1, NLGN2, NLRX1, NME3, NOC2L, NOL3, NOL8, NOLC1, NOP16, NOSIP, NOTCH3, NPTN, NR1D1, NR3C1, NR4A1, NRSN2, NSMCE1, NT5C3A, NUDC, NUFIP2, NUMA1, NUMB, NUP205, NUP93, NUTF2, NXF1, OAZ1, ODC1, OGA, OGDH, OGFOD1, OLFML1, OPLAH, ORMDL3, OSBPL7, OSBPL9, OSCP1, P3H1, P4HB, PABPN1, PACS2, PALS1, PARVA, PAWR, PBXIP1, PCBP2, PCBP4, PCNP, PDCD4, PDCD6IP, PDE3A, PDE6D, PDIA3, PDIA5, PDIA6, PDLIM4, PDLIM7, PDPK1, PEAR1, PELP1, PFDN1, PFKM, PGAM5, PHC2, PHLDA3, PHPT1, PIAS4, PIGC, PIGH, PIK3C2B, PIK3CB, PIK3CD, PIK3IP1, PIK3R1, PIKFYVE, PINK1, PIP4K2A, PIP4K2C, PIP4P1, PIP5K1C, PITPNA, PKD1, PKM, PKN1, PKP4, PLCD4, PLD3, PLK2, PLK3, PLPPR2, PMP22, PMPCB, PMVK, PNMA1, PNN, PNRC1, POGZ, POLDIP2, POLDIP3, POLK, POLR2C, POLR2J, POLR2K, PON2, POP4, PPARA, PPCS, PPIH, PPM1A, PPM1G, PPP1CC, PPP1R12A, PPP1R12B, PPP1R15B, PPP1R37, PPP1R9A, PPP2R1A, PPP2R5B, PPP6R1, PPP6R2, PPP6R3, PRCC, PRDX3, PRDX5, PREP, PRKAR1A, PRKCI, PRKCSH, PRKG1, PRP4K, PRPF19, PRPF31, PRPF40B, PRPF8, PRUNE2, PSEN1, PSMA4, PSMA7, PSMB1, PSMB3, PSMB4, PSMB6, PSMC4, PSMD14, PSMD3, PSMD4, PSMD8, PSME4, PSMG3, PTBP1, PTGES2, PTGES3, PTK2, PTOV1, PTP4A1, PTP4A2, PTPRA, PUM2, PWP1, PXN, PYGO2, R3HCC1L, RAB11B, RAB11FIP1, RAB1B, RAB21, RAB23, RAB5C, RAB7A, RAB8B, RABAC1, RABL6, RAC2, RAD23B, RAMP2, RANBP9, RAP1A, RAPGEF1, RASGRP2, RBBP4, RBFOX2, RBM14, RBM34, RBM39, RBM5, RC3H1, RCN2, RCOR1, RCOR3, RDH11, REC8, REEP2, REEP4, RELA, RELCH, RELL1, RETSAT, REXO1, RFNG, RFX5, RGP1, RGS12, RGS3, RHBDF1, RHOA, RHOB, RHOC, RHOT2, RIC1, RILPL1, RILPL2, RIMKLB, RIPOR1, RMND1, RMND5B, RNF10, RNF115, RNF123, RNF126, RNF181, RNF185, RNF20, RNF6, RNF7, RNPEPL1, RORA, RPL13A, RPL15, RPL27A, RPL32, RPL8, RPN1, RPN2, RPS12, RPS16, RPS17, RPS21, RPS24, RPS5, RRAS, RRP1, RRP36, RSL1D1, RSRP1, RTCB, RTF1, RTF2, RTN3, RUBCN, RXRA, S100PBP, SACM1L, SACS, SAMD8, SAMHD1, SARNP, SART3, SAV1, SBNO2, SCAF1, SCAMP1, SCAMP2, SCP2, SCPEP1, SCRIB, SCYL1, SCYL2, SDAD1, SDCBP, SDF4, SDHAF1, SDHAF2, SEC23A, SEC24C, SEC24D, SEC61A1, SELENOF, SELENOK, SEMA3B, SEMA3C, SENP3, SEPHS2, SEPTIN9, SERINC1, SERPING1, SESN3, SETBP1, SETD5, SF1, SF3A2, SF3B1, SF3B6, SFPQ, SFSWAP, SGF29, SH2B1, SH3BGRL3, SH3BP2, SH3GL1, SH3PXD2A, SHC1, SHE, SHMT2, SHROOM3, SIAH2, SIK3, SKI, SKP1, SLBP, SLC12A4, SLC25A11, SLC25A19, SLC25A28, SLC25A29, SLC25A36, SLC26A11, SLC2A13, SLC2A4, SLC30A5, SLC31A2, SLC35A4, SLC35E1, SLC38A1, SLC39A1, SLC39A9, SLC3A2, SLC4A2, SLC66A1, SLC71A1, SLC7A1, SLC8B1, SLTM, SMARCA2, SMARCA4, SMARCD3, SMIM29, SMPD1, SMTN, SMURF1, SNAPC3, SNAPIN, SNF8, SNRNP200, SNRNP40, SNW1, SNX33, SNX7, SOCS3, SON, SORBS1, SORBS3, SORT1, SOX10, SOX13, SOX7, SP2, SPACA6, SPAG9, SPATA2, SPCS1, SPCS3, SPEG, SPEN, SPPL2B, SPRED1, SPSB3, SPTAN1, SPTLC2, SQSTM1, SRC, SRF, SRP68, SRPRA, SRRM2, SRSF2, SRSF3, SRSF4, SRSF5, SRSF6, SS18, SSB, SSU72, ST13, STARD3, STARD7, STAT2, STAT3, STAU1, STAU2, STK16, STK25, STT3A, STX16, STX17, SUCLA2, SUDS3, SUMO3, SUN2, SUPT16H, SUPT7L, SURF2, SURF4, SYBU, SYNGR2, SZRD1, TACC1, TADA2B, TADA3, TAF10, TAF7, TAGLN, TAMALIN, TASOR, TATDN2, TBC1D10B, TBC1D15, TBKBP1, TCERG1, TCF25, TCF3, TCTA, TENT2, TENT5B, TEX264, TFDP2, TGFB1I1, TGFBR2, TGFBRAP1, TGOLN2, THRA, TIAL1, TICAM1, TIMM21, TIMM22, TIMP2, TIMP3, TINAGL1, TJAP1, TLE3, TLN1, TM2D2, TMBIM6, TMCO6, TMED7, TMED9, TMEM109, TMEM120A, TMEM123, TMEM126B, TMEM127, TMEM131, TMEM160, TMEM161A, TMEM167B, TMEM259, TMEM39A, TMEM94, TMT1A, TMUB2, TMX3, TNFRSF10B, TNFSF12, TNFSF13, TNIP1, TNIP2, TNKS, TNRC18, TNRC6A, TNRC6B, TNS1, TOB2, TOMM20, TOMM22, TOMM40, TOMM5, TOP2B, TOPBP1, TOR1A, TP53RK, TPD52L2, TPM3, TPPP3, TPRG1L, TPT1, TRADD, TRAF3, TRAF7, TREH, TRIB1, TRIM28, TRIM3, TRIM52, TRIO, TRIP12, TSC22D1, TSLIG2, TSPYL1, TSSC4, TST, TSTD2, TTC13, TTC19, TTC7B, TTLL5, TUBA1B, TUBB3, TWF2, TXLNA, TXN2, TXNDC11, TXNIP, TXNRD1, U2AF2, UBA2, UBAP2, UBE2J2, UBE2K, UBE2Z, UBE3B, UBE4B, UBL3, UBQLN1, UBXN2A, UHMK1, UHRF2, ULK1, UNC119, UNC45A, UPF1, UPF2, UQCR11, UQCRC2, USP10, USP15, USP16, USP19, USP28, USP5, USP8, USPL1, VAC14, VAMP5, VASN, VASP, VAT1, VCP, VDAC3, VGLL4, VIM, VIP, VKORC1, VMP1, VPS13D, VPS26C, VPS39, VTI1B, WBP1, WDFY1, WDR1, WDR45B, WDR55, WDR59, WDR77, WDR82, WDR83OS, WIPF2, WIZ, XPO5, XPOT, XRCC6, YIF1A, YIF1B, YIPF3, YIPF4, YPEL1, YPEL5, YTHDF1, YWHAB, YWHAE, YWHAG, YWHAH, YWHAZ, YY1AP1, ZBED5, ZBTB16, ZBTB4, ZBTB5, ZBTB7A, ZC3H11A, ZC3H7B, ZCCHC17, ZCCHC24, ZCCHC9, ZDHHC3, ZER1, ZFAND3, ZFP36L2, ZFP91, ZFPM2, ZFTRAF1, ZGPAT, ZHX3, ZMIZ1, ZMYND8, ZNF106, ZNF12, ZNF133, ZNF212, ZNF23, ZNF251, ZNF274, ZNF282, ZNF3, ZNF318, ZNF337, ZNF358, ZNF444, ZNF467, ZNF609, ZNF664, ZNF703, ZNF746, ZNF766, ZNF777, ZNF787, ZNF791, ZNF839, ZNHIT1, ZYG11B
Column: 41467_2020_20087_MOESM11_ESM.xlsx-Supplementary_Data_8B-MohammadiVg_ESPGEJ
Caption: S-LDSC. We determined that the non-coding annotations retained the bulk of the overall signals (**8**)  Supplementary Dataset 8

Paper: PMC7721881 (part 68 of 81)
